Paper: PMC13671881
Gene lists read by software from the paper's tables and supplementary files (Rummagene). Names were converted to human gene symbols, whatever the organism studied; row order is not kept.

Column: ECE3-16-e74524-s001.xlsx-Table_S1-Table_S1_Rapidly_evolving_genes_on_the_terminal_of_71_mammals_detected_by_branch_model
Genes (5): TEF, CSNK1E, GSK3B, CDK5, NFIL3

Column: ECE3-16-e74524-s001.xlsx-Table_S6-Table_S6_Functional_effect_of_specific_amino_acid_replacements_in_20_PER2_regulated_genes_among_major_mammalian_orders
Genes (14): SIRT1, CSNK1D, BTRC, TEF, MDM2, GSK3B, SIK3, DBP, PSMD11, CSNK1E, NFIL3, SUMO1, HLF, PTBP1

Column: ECE3-16-e74524-s001.xlsx-Table_S7-Table_S7_Amino_acid_substitutions_in_PER2_among_polar_and_hibernating_mammals
Genes (19): GSK3B, CREB1, BTRC, CDK5, SIRT1, SUMO2, SUMO1, TEF, MDM2, PTBP1, SIK3, PPP1CC, PPP1CB, PPP1CA, NFIL3, DBP, CSNK1E, PSMD11, CSNK1D

Column: ECE3-16-e74524-s001.xlsx-Table_S11-Table_S11_The_20_candidate_genes_and_their_protein_products; ECE3-16-e74524-s001.xlsx-Table_S11-Unnamed_1
Genes (20): HLF, CSNK1E, BTRC, CREB1, TEF, SUMO1, MDM2, SUMO2, DBP, PPP1CB, SIK3, SIRT1, CSNK1D, GSK3B, PSMD11, NFIL3, PPP1CC, CDK5, PTBP1, PPP1CA
